Paper: PMC9687083
Gene lists read by software from the paper's tables and supplementary files (Rummagene). Names were converted to human gene symbols, whatever the organism studied; row order is not kept.

Column: NIHMS1848914-supplement-5.xlsx-E-G_pairs_in_HCT116-Unnamed_4
Caption: S4. Overall, we identified 24 robust and reproducible essential enhancers (Figures S5B and S5C; **Table S4**)
Genes (139): AHNAK ALYREF ANAPC2 ANAPC5 AP2S1 ATP5F1D ATP6V0B CCDC9 CCND1 CCT3 CCT4 CCT8 CDC16 CDC20 CENPM CHD4 CHERP CIAO2B CIAO3 COASY COX15 CPSF1 CTDNEP1 CTU2 DAD1 DDX51 DDX59 DHX15 DNAJC17 DNLZ DONSON DYNC1H1 EEF2 EIF3A EIF4A1 ELP5 ELP6 ERCC1 EXOSC2 EXOSC4 FARSA GART GATAD2A GNL3 GPN3 GPS1 GTF2E2 INTS5 KAT5 KPNB1 KRR1 LIAS LSM5 LSM7 MAU2 METTL16 MRPL21 MRPS23 MRPS34 MYC NAA50 NAPA NARS1 NAT10 NDOR1 NDUFA13 NIP7 NMT1 NOC4L NOL10 NOP2 NUP155 OIP5 PAFAH1B1 PMPCA PNKP POLR1G POLR2A POLR2C POLR2E POLR2G PPM1D PRMT1 PRPF6 PSMD11 QRSL1 RABGGTB RAD51 RAD51C RBM48 RCL1 RFC4 RPL12 RPL13 RPL13A RPL18A RPL24 RPL27 RPL30 RPL37A RPL9 RPS10 RPS11 RPS29 RSL1D1 RUVBL2 SAE1 SARS2 SEC16A SLC3A2 SMAGP SMC3 SMNDC1 SNAPC4 SNRNP70 SNRPG SNU13 SON TAF6L TANGO6 TERF2 TEX10 THOC2 TRAPPC3 TRNAU1AP TSR1 TUBGCP6 TUT1 UBC UBTF VCP WDR18 WDR43 WDR70 WDR74 YARS1 YJU2 YY1 ZBTB11

Column: NIHMS1848914-supplement-5.xlsx-Hazard_ratio_predicted_target-Unnamed_1
Caption: S4. Overall, we identified 24 robust and reproducible essential enhancers (Figures S5B and S5C; **Table S4**)
Genes (14): DEXI EPRS1 GSPT1 IARS2 MAN1A1 NUBP1 PMPCB PSMC2 RASA4 RHEB RMI2 RSL1D1 SMC3 SNRPG
